Paper: PMC8939838
Source: Rummagene, which extracts columns of genes from supplementary tables. Genes are given as human symbols even where the study used another organism, and not in the table's order.

Column: nihms-1737893.nxml--s-CC
Caption: to this sample, we summarize the top 10 genes found by each criterion in **Table 5**  Top 10 genes† found by each criterion in breast cancer methylation data (Fleischer et al., 2014). Genes with strong literature evidence to be breast-cancer-associated are marked in bold; see the Supplementary Excel FileABHD14AABL1ACTN1AKAP8AP4M1ARHGAP1ATG4BBAT2BAT5BATF
Genes (5): MICAL2 DYNC1H1 KCNJ14 AGER SKIC2

Column: nihms-1737893.nxml--s-NPC
Genes (5): CTNNAL1 ZNF106 NR1H2 ZFPL1 MICAL2
